Paper: PMC13782831 (part 3 of 3)
Source: Rummagene, which extracts columns of genes from supplementary tables. Genes are given as human symbols even where the study used another organism, and not in the table's order.

Column: JBT-40-e71187-s001.pdf-193-HEXA
Genes (51): ABAT ATG9A ATXN2L BIN3 CDH11 CDIPT CIAPIN1 COQ7 CSNK1D DHX30 EARS2 FUS GCA GFER GSPT1 HACD3 HNRNPUL2 HYCC1 KALRN MACF1 MPI MYL7 NBEAL1 NDUFB10 NFASC NOL3 NUP93 NUTF2 OBSCN PDIA3 PKM PLD1 PMM2 PPP4C PRKAR1B RHOT2 RUSF1 SORBS2 SUN1 TGFB1I1 TMEM214 TPM1 TRIP6 TRPV2 TSC22D4 TTC38 TTC7A UBFD1 UBL7 USP12 YIPF4

Column: JBT-40-e71187-s001.pdf-194-APOO
Genes (52): ABI3BP ACAP1 ACTB AKAP7 ART4 BAIAP2 C1QBP CCDC80 CHMP6 COPS3 CSDC2 CWF19L2 DENND6A EIF4A3 EIF5A FN3KRP GCOM1 IAH1 IMMT ITGA7 LDAF1 MAP4 MPDU1 MRM3 MTNAP1 MYBBP1A NAGK NCAM2 NDUFAB1 NMRAL1 NSF NUP98 PCOLCE2 PCYT2 PLSCR3 PRDX4 RALA RETREG2 SLC25A11 SMS SPAG7 SRL SRRT SRSF2 STX2 THUMPD3 TMEM88 TPM3 TRDN TXNDC17 UBE2V1 XRN1

Column: JBT-40-e71187-s001.pdf-195-ALDOA
Genes (52): ALG1 APOL2 ARHGDIA ASPSCR1 BAG1 CCDC12 CHCHD6 CHERP CMTM4 CNDP1 CORO6 DAZAP1 DCXR DDX5 EML2 FBXL8 FLII GDPD1 HYPK KATNAL2 LCAT LGALS9 MIMS1 MRPL58 MRPS7 MYL12B OLA1 OTUB1 PNPO POLR2I PSMD8 PTRH2 PUSL1 QTRT1 RETREG3 RPL36 RSL1D1 SCO1 SCRN2 SLC16A3 SMAD4 SMG1 SNRPB SNRPD1 SPC24 SRSF1 STX10 TBCD TMED1 TNC TRAPPC8 YES1

Column: JBT-40-e71187-s001.pdf-196-ATP5A1
Genes (51): ADAMTSL5 APOC1 APOC2 ARHGEF1 CFD COPE CYGB DCAKD DNAJB1 DNASE2 EIF1 EIF3G EIF3K ETHE1 FBL FCGRT FXYD1 GHDC GLYR1 HDHD2 HRC HSPBP1 KDSR LONP1 LSM4 MRPL4 MYDGF NCLN NUP62 PIN1 PPP1R12C PRKCSH RAB27B RCN3 RPL22 RPL27 RPS11 RTN2 SARS2 SLC44A2 SLC66A2 STX8 TMEM205 TMEM256 TRIR TXN2 U2AF2 UBXN6 VPS25 YIF1B YWHAE

Column: JBT-40-e71187-s001.pdf-197-KHSRP
Genes (52): AGRN AIP AKT2 AP3B1 BIN1 BTN3A3 CCN1 CHMP2A CLIC1 CLPP COXFA4 DDX39A DFFA DNM1L GTPBP1 HAX1 HIP1 HMGN4 HOMER3 IPO5 KPNA3 LEFTY1 MATN2 MPHOSPH10 MRPL34 MYO1C MYO9B NAPA NOP56 PDHX PDLIM1 PGRMC1 PIK3C2A PIR PODXL PPP6C PSMD11 PSMD12 PSMD14 QSOX1 RAB3A RPL18A RPS16 RPS5 RTCA SDCBP SLC33A1 STXBP3 SUGP2 SUPT5H TBC1D17 WASL

Column: JBT-40-e71187-s001.pdf-198-CES2
Genes (52): ACACB ACOX3 ADAM10 AP3D1 APOL1 ARPC1B ARPC2 ARPC3 CASQ2 CLGN CLIC2 COX7A2L DCLK1 DEGS1 DPYSL4 GAK GIPC1 GNPAT IRF6 LAMA5 MCF2L MGST3 MRAS NHERF1 OGT OPLAH PDCD5 PFAS PFDN6 PGRMC2 PLPP1 PLPP3 PLXNB2 POLR3A PPM1G PPP1R12A PRMT5 PSMA7 PTGES RER1 SCAMP1 SCAMP2 SCAMP3 SCD SMAD9 SPTLC1 SYNM TAX1BP3 TCAP TOR1A U2SURP UQCRQ

Column: JBT-40-e71187-s001.pdf-199-INPPL1
Genes (52): ACTN4 ADCY6 AP1G1 ASAP2 B4GAT1 BCAT2 BUB3 CALU DAPK3 DENR DHX15 DYNC1LI2 EIF3D EMC8 EPB41L2 EXTL3 GET3 GPAA1 GTPBP6 HNRNPR HTATSF1 HTRA2 KIF1C NARS1 NCK2 NDUFA2 NDUFB3 NDUFC1 NDUFS4 NDUFS5 NUDT21 PEX1 PLRG1 PLXNB1 PPP1R12B PRKAB2 PRPF3 PSMD3 RAD21 RNMT RRP9 SART1 SCO2 SLC25A20 STRN STX7 SYNGR2 TIMM44 TIMM8A TXNL1 XPOT ZW10

Column: JBT-40-e71187-s001.pdf-200-PLIN1
Genes (51): ABCC9 ACSL4 AQR ATP6V1G1 BRD4 CAND2 CCDC22 CILP COQ9 CPNE3 CUTA DKC1 DNAJA2 DNAJB6 DNAJC13 EDF1 EXOC3 GAS7 GGCT GNG7 HIP1R HS6ST1 KDM1A KLHL41 KPNA6 LDB3 MRPS14 NEMF NIPSNAP2 NMT2 OGA PFKFB2 PLIN3 PLOD3 PRAF2 RANBP6 ROCK2 SLC16A7 SLIT3 SMARCA5 SNX2 SNX3 SORBS3 SYNCRIP TBC1D4 TIMM17B TOM1 TSC22D2 UGDH USO1 WDR1

Column: JBT-40-e71187-s001.pdf-201-H2AFY
Genes (51): ALDH1L1 ARL6IP5 ATP5PD BANF1 BCAS2 CLPX CSDE1 CYP7B1 DCTN3 DDAH1 DNAJC8 DYSF EIF3J ERLIN1 FLNB FLOT1 GLRX3 GPC4 IDH1 KATNA1 MTA2 MTX2 NDUFB1 NDUFS3 NDUFS6 NEBL PALM PEX14 PMPCB PRKRA PSIP1 RBBP9 REM1 RNASEH2A RP2 SEC22B SF3B1 SH3BGRL SLC25A12 SNCG SNRNP200 SRP72 SRSF10 STAM2 TIPRL TPPP TRIO USP2 VPS26A WFS1 ZMPSTE24

Column: JBT-40-e71187-s001.pdf-202-TOMM70A
Genes (52): ADCY5 AHSA1 AP2A1 ARIH2 ASMTL ATG7 BMP10 CAVIN2 CDS2 DDHD2 ENDOD1 EPM2A FKBP9 FRYL GGPS1 GLS H6PD IPO7 LETM1 LYPLA2 MPC2 MPZL1 MYO1D NDUFA3 NDUFA7 NDUFB4 NDUFB6 NDUFB8 NDUFC2 NTN1 OXSR1 PAPSS2 PGLS PLPBP PRPF6 PSMG1 RIGI RTN3 SEC24B SFT2D2 SNAP29 SNAPIN SNX4 SORBS2 STAMBP STAU1 STBD1 SVIL TACC2 UBE4B UFL1 VAPB

Column: JBT-40-e71187-s001.pdf-203-BAG2
Genes (50): A2M ACTL6A ADA ADH1B AK1 ALDH1A1 ASS1 BAG3 BPNT1 C3 C5 C6orf47 CA1 CA2 CLPTM1 CP CST3 CYB5A CYB5R3 DDAH2 F13A1 F2 F9 GLUD1 GOT2 GSR HP HPRT1 HRAS KNG1 LDHA MLYCD MOCS2 MT-CO1 MT-CO2 MT-CO3 MT-CYB NPY NRAS NUDT3 PGK1 PLG PNP RECK SERPINA1 SERPINA3 SERPINC1 SOD1 TOMM40 TXNDC12

Column: JBT-40-e71187-s001.pdf-204-None
Genes (40): AMBP APCS APOA1 APOA2 APOE APOH C1QC C4BPA C9 CAT COL1A1 COL3A1 COL4A1 CRP CRYAB CSTB F11 FGA FGB FGG FN1 FTH1 FTL FUCA1 HBD HBZ HLA-B HLA-DRB1 HPX LRG1 MB MT-ATP8 MT-ND5 ORM1 PPBP SLC4A1 SPTA1 TF TFRC VTN

Column: JBT-40-e71187-s001.pdf-205-ANXA1
Genes (49): A1BG ALDH2 APOA4 APOB ATP1A1 ATP1B1 ATP5F1B C2 CHGB CKM COL5A2 CYBB EIF2S1 EIF4E ENO1 EPHX1 FABP3 FGF1 GAPDH GNAI2 GYPC H2BC3 HMGN2 HRG HSPB1 ICAM1 ITGAV KRT18 MPO NR3C1 OAT PCCA PYGL RPLP2 RPN1 RPN2 S100A6 S100A8 S100A9 SERPINA5 SERPIND1 SERPINE2 SLC25A5 SOD2 SSB TH TPM3 TUBB4A VWF

Column: JBT-40-e71187-s001.pdf-206-DBI
Genes (52): ABHD2 ANXA2 ANXA5 ANXA6 APRT BPGM C8A C8G CA3 CAPN1 CFH CHRM2 CHRM5 COL4A2 CYC1 DBH DCN ELANE ENO2 EPRS1 FH GALT GNAI3 GPX1 GSTP1 GUSB H1-0 HSP90AA1 HSP90AB1 ITGA5 IVL LGALS1 LYN MELTF MYL3 NEFL PDHA1 PFN1 PGK2 PTPRC SERPINA6 SERPINF2 SNRNP70 SNRPA SNRPB2 SOD3 SP1 SRPRA TPM2 TUBB UQCRH VIM

Column: JBT-40-e71187-s001.pdf-207-QDPR
Genes (51): ACADM ADH5 ALDOC ANXA4 BCR C4B C7 CALM2 CLTB CLU CNP COL6A2 COX5B COX6C COX8A EPX ESD FBP1 FDX1 G6PD GAA GNAO1 H1-4 HMGB1 HSPA5 HSPA8 IFIT1 IGF2R ITGAM JMJD7 LAMC1 LAMP1 LTA4H MYH3 PARP1 PC PCNA PDGFRB PDHB PRKAR1A PYGB PYGM RNASE2 RO60 RRAS SBK2 SLC2A1 SNRPA1 SPTB TXN U2AF1

Column: JBT-40-e71187-s001.pdf-208-COL6A3
Genes (52): ACE ACTN1 ACYP2 AKR1A1 AKR1B1 ALAD ANPEP ANXA3 ARSB C6 CD99 CKB COX4I1 COX6B1 CPA3 CPM CPN1 CYBA DARS1 DSP EEF2 ENO3 ETFA FABP4 FDPS GLUL GTF2F2 GYS1 HLA-E HNRNPL JUP LCP1 MYH1 MYH6 MYH7 MYH8 NID1 P4HA1 PDIA4 PGAM2 PKM PLS3 PRKAR2A RNH1 RPS2 SLC25A4 ST6GAL1 TPR UQCRB VCAN XRCC5 XRCC6

Column: JBT-40-e71187-s001.pdf-209-TIMP2
Genes (52): ALOX15 ANK1 ARF4 ATP2A2 ATP5PF CAPN2 CBR1 CDH2 CKMT2 CPE CREB1 DES ENG EPB42 FAH GAP43 GJA1 GM2A GOT1 H1-2 H1-3 H1-5 H2AX HK1 HMGA1 HSPA6 ITGB4 ITGB5 LBP LGALS3 NAGA NCK1 NDUFB7 NQO2 PAM PECAM1 PFKL PGAM1 PLCG1 POLR2C PPP3CB PRKACA PRKCA PTPN1 PTPRA RPL7 SON TCP1 TMEM11 TNNI3 VCL YBX3

Column: JBT-40-e71187-s001.pdf-210-TRIM21
Genes (51): ACHE ACO1 ANXA7 ATP2B1 ATP6V1B2 ATP6V1C1 BGN BTF3 C4BPB CA4 CAST CES1 COL5A1 CPN2 EIF2S2 FBLN1 FDXR FECH FLNA GART GPD1 GSTM3 ITGA6 ITIH1 LMNB1 MAOA MMUT MRC1 MX2 NFKB1 NT5E OGN ORM2 OSBP PRKACB PROZ PSMB1 PTMS RAB4A RAB5A RAB6A SCP2 SDHB SFPQ SLC9A1 SRM TGM2 UBA1 UQCRC2 VDAC1 WARS1

Column: JBT-40-e71187-s001.pdf-211-PTPRE
Genes (52): ACP1 AHCY AK4 ATP2B4 ATP5F1A ATP5PB AZGP1 CD82 CFL1 CMA1 COL5A3 COL8A1 COX7A1 CPT2 DDX6 DGKA DTYMK EEF1B2 EEF1G F8A1 GPT GRK2 HMGB2 IGFBP5 IGFBP6 ITGA3 LAMA1 LAMA2 MAOB MAPK3 MGAT1 MPST MSN MYL9 PIK3R1 PLN PON1 PSMA1 PSMA3 PSMA5 PSMB4 PSMB8 PTPRG PTX3 RPA1 RPL13 RPS12 S100A4 STOM TARS1 VARS1 YWHAQ

Column: JBT-40-e71187-s001.pdf-212-PSMB6
Genes (52): ADSS2 AKT1 ALDH1B1 ALDH4A1 ATIC ATP5F1D BLVRB CCN2 CLIP1 CMPK1 CORO1A DNAJA1 ECHS1 EEF1D EPHA2 ERP29 FCER1G GDI1 GNA11 GSTT1 HIBADH HMOX2 HNRNPH3 IMPA1 LAP3 LMOD1 LRPAP1 MAPK1 MARCKS MAT2A NDUFS1 NOS3 PDIA3 PEBP1 PML PPIF PPP2R1A PRDX3 PRDX5 PRDX6 PRKAR2B PSMB5 RPL12 SDC4 SDHA SERPINA4 SERPINB1 SHC1 TMOD1 TPP2 UQCRC1 YWHAB

Column: JBT-40-e71187-s001.pdf-213-SFN
Genes (52): ABCD1 ACTN2 AGL ARL2 ARL3 ATP5F1C ATP6V1E1 CDH5 CTNNA1 DLST ETFB FBN1 GBP1 GGCX GGT5 GJA5 GK GPC1 GTF2F1 HMGCL HPCAL1 HSPA4 IDUA IFNA8 IGFALS KIF5B L1CAM LSP1 MAP2K2 MYH10 MYH11 MYH9 NUDT1 PGM1 PHB1 PPM1A PRDX2 RBMX RFC1 RPL4 S100A11 SDC2 SERPINF1 SHMT1 SHMT2 SLC16A2 SLC8A1 SPR STIP1 TAGLN2 TALDO1 TIMP3

Column: JBT-40-e71187-s001.pdf-214-ATP6V1A
Genes (52): ACAA2 ACADSB ACTR1B AFM ANP32A BRCC3 BUD31 CAPG CBX5 CCT6A CDKN2C COL18A1 CRK CRKL CSK CUX1 ECI1 EIF2S3 GNPDA1 GPD2 LRPPRC MAP1B MAP2K3 MAP2K4 MAPK9 MCAM MDH1 MDH2 MNDA MTIF2 MTOR MTREX NAA10 PHKA2 PI4KA PPIC PPP1R2 PRPH PSMB10 PSMC4 PTGDS RANGAP1 RECQL RPL21 RPL3 RPS10 RPS19 RPS9 TXLNA UBA7 USP5 VDAC2

Column: JBT-40-e71187-s001.pdf-215-UTRN
Genes (50): ACADVL ALDH9A1 ATP5PO CAPZA2 CAPZB CARS1 CCT3 CCT5 ENTPD1 FHIT FNTA GCLM GMPS GSK3B GYG1 GZMK HINT1 HNMT HSPA13 IDH2 INPP1 IQGAP1 LIG3 LMAN1 LSS MAPKAPK2 MARCKSL1 ME1 MRPL19 MTHFS NASP NES NUP153 PCYT1A PIP4K2A PREP PRRC2A PSMB2 RABIF RANBP2 RBM25 RGS6 RPL34 SLC4A3 STT3A TMED10 TRAPPC10 TUFM UQCRFS1 VPS41

Column: JBT-40-e71187-s001.pdf-216-GNAQ
Genes (52): AKR1D1 ALDH5A1 ANXA11 ARHGDIB BCAM BCAP31 CCT4 CCT8 CLCN6 CNN1 CPT1A CRIP1 CSRP3 DAP3 DNM2 DUSP3 EMD FXR2 GALK1 GDI2 GTF2A2 HDGF HNRNPF IDH3A IDH3G KPNA1 LUM MECP2 METAP2 MYOM1 NDUFA8 PDLIM4 PGD PLCD1 PRELP PSMD7 RAB13 RAB5C RAB7A RAB9A RIDA SERPINB9 SERPINH1 SGSH SSR4 ST13 STAT5B SULT1A1 SUOX TPMT VAMP7 VASP

Column: JBT-40-e71187-s001.pdf-217-THOP1
Genes (51): ACLY AIF1 ALDH18A1 AP1S2 ARFIP1 ATP12A ATP1B3 ATP5F1E ATP5ME BID BLVRA CACNA2D1 CAPZA1 CDH13 CMC4 COPB1 CRIP2 CSE1L DAPK1 EIF3B EIF5 HADHB HCCS HNRNPH2 HSPA2 ITGA1 ITGA8 LAMB2 MANF METAP1 MFAP1 MVD MYOM2 NCKAP1L NDUFV3 NUDT6 OXCT1 PLTP PRKAA2 PSMD4 RAD23B RARS1 RRAD SEC13 SEC24C SLC16A1 SLC25A1 SUB1 SUCLG1 VCP YARS1

Column: JBT-40-e71187-s001.pdf-218-CAV3
Genes (52): ACTR1A ACTR2 ARF3 ARF6 BCAR1 COPS2 DCAF7 DEFA3 DSTN EIF4A1 GABARAPL2 GNG2 HNRNPK HSPE1 LSM3 LSM6 MAGOH MTPN NUP107 PCBD1 PKIA PPP1CB PSMC1 PSMC5 RAB10 RAB14 RAB2A RAB4B RAB5B RAB8A RPL26 RPL7A RPS13 RPS18 RPS3A RPS8 S100A10 SEC61B SNRPD2 SNRPD3 SNX16 SPCS3 TIMM10 TMSB4X TPI1 UBE2G1 UBE2M UBE2N VBP1 WDR5 YWHAE YWHAG

Column: JBT-40-e71187-s001.pdf-219-RPS4X
Genes (52): ACTA1 ACTA2 ADAM17 CCT2 CXADR DYNLT1 EEF1A1 FKBP1A GNAS GNB1 GNG5 GRB2 GSTO1 H3C1 H4C1 HBB HBG2 IGBP1 PAFAH1B2 PIP4K2B PPIA PPP2CA PPP2CB PPP2R2A PRKDC RAC1 RACK1 RAP1A RBX1 RHOB RPL10A RPL11 RPL23 RPL30 RPL31 RPL38 RPL8 RPS21 RPS25 RPS28 RPS6 SIRPA SRPK2 SRPX TNNC1 TPM4 TUBA1B TUBA4A TUBB4B VSNL1 YBX1 YWHAZ

Column: JBT-40-e71187-s001.pdf-220-CRADD
Genes (51): ADAMTSL3 ADARB1 BASP1 CAP1 CCZ1 CDK5 COG7 DAB2 DCD DR1 ERH FABP5 FBLN2 FKBP3 FLI1 FOXK1 GPLD1 HMGN5 HNRNPU HSPG2 KGD4 LACTB LCN2 MRPS10 MRPS15 MRPS21 MRPS25 MRPS35 MRPS5 MRPS6 MRPS9 MXRA7 MYL7 NFKB2 NUCB2 PFKP PITPNA PLCB3 PURA RBM10 REEP5 RHOG SARNP SCN7A SLC25A3 SORD SPTBN1 SRSF3 TFAM TMF1 XIAP

Column: JBT-40-e71187-s001.pdf-221-TAGLN
Genes (52): AKAP12 AKR1C1 ALDH6A1 AOX1 APLP2 ARHGAP1 BAX CALD1 CAV1 CD47 CDK18 CKAP4 COL14A1 COL16A1 CRYZ CYP27A1 DHODH DHX9 DMTN DPT EHHADH ENPEP FKBP4 GABPA GLO1 GOLGA3 H1-1 LGALS3BP LIPE LMNB2 LRP1 MAP2K1 MFGE8 NUCB1 OGDH PLP2 PPID PPP2R3A PPP3CA PRDX1 PRKCD PSME1 PTPN11 PTPN12 PUDP RING1 RPL6 SLC20A2 TNFAIP2 TOP2B UBE3A YWHAH

Column: JBT-40-e71187-s001.pdf-222-SSRP1
Genes (52): ACACA AHNAK AIMP1 AIMP2 AKAP13 AKAP6 ANK3 AP1B1 ASPH BNIP1 BST2 CALCOCO2 CBX3 CGNL1 COASY CPSF1 CSTF3 DNAJC3 DPYD ECH1 FADD FCHO2 FLII FSTL1 GALNT2 HNRNPA0 HSPB3 ILF3 LMAN2 NCBP1 NEXN NSUN2 PAK2 PAPPA PMPCA PRKAA1 PSMD2 RBBP4 SCRN1 SCRN3 SELENBP1 SF3A3 SPIRE1 SPP2 STRN3 STX4 TAF10 TARDBP TRAP1 TRDN TRIM32 VAC14

Column: JBT-40-e71187-s001.pdf-223-NME3
Genes (52): ATM AUH BLMH CAMK2B CAPS CKAP5 COTL1 CTBP1 CUL3 CUL4A DAG1 DCTN2 DSG2 DYNC1I2 EIF3A EIF4EBP1 FHL3 FKBP5 GFUS GIT2 GOLGA4 KRR1 MRPL49 MTM1 MTX1 NAE1 NID2 NMI NNT PDAP1 PDE1C PICALM PRKG1 PRKG2 PTPRS RAB31 RAB32 ROCK1 SAFB2 SF3B2 SGCG SNTA1 SNTB1 SNTB2 SNX1 SPTAN1 SQSTM1 TRA2A TRIM28 TUBB2A UBAP2L UBE4A

Column: JBT-40-e71187-s001.pdf-224-MLEC
Genes (52): ABRAXAS2 CLINT1 CRYM CTTN DPYSL3 EEA1 EFTUD2 EIF2B1 EIF4A2 EIF4H ENDOG EXOSC7 FGL2 FHL2 FKBP8 FLNC GANAB GAS6 GNA13 GOLGB1 HABP2 INPP5A KANK1 KARS1 KPNB1 LAGE3 LARS2 LASP1 LTBP1 MCM6 MESD MORF4L2 MVP NAA30 NUMA1 PDE3A PDIA5 PDIA6 POSTN PPP2R5D PSMD6 RAB3GAP1 RASA3 RRS1 SLC75A1 SMCO1 SNX17 SPARCL1 SSPN TRIM25 USP10 ZNF638

Column: JBT-40-e71187-s001.pdf-225-PLCL1
Genes (52): ADIPOQ ADIRF ANKRD1 CCDC6 CNN3 ELAVL1 ETFDH IGFBP7 INA MAPRE1 MAPRE2 MYLK NHERF2 PCBP1 PCOLCE PDK1 PDK2 PDK3 PGM5 PKN1 PLEC PMVK PPA1 PPP1R7 PPP2R5A PSMD5 QPRT RAB11B RAB35 RABEP1 RCN1 RGN RHEB RSU1 SAFB SF3A1 SF3B3 SF3B4 SKIC2 SPEG TBCC TGFBI TMED2 TOMM20 TOMM34 TRIP10 TRIP11 TRIP4 TSC22D1 UBE2V2 UBE3C VAMP3

Column: JBT-40-e71187-s001.pdf-226-PKN2
Genes (52): AOC3 ATP6V1F CCDC40 CDC37 CDNF COL28A1 COX19 DBN1 DECR1 DGUOK ECM1 FHOD3 FSCN1 HAGH HLA-DRB5 HSDL1 IFI16 IMMT LAMA3 LRRFIP1 LSM12 MAP7D1 MAPK14 MAPKAPK3 MYLK3 NADK2 NDUFA9 NME1-NME2 PCK2 PDK4 PDS5A PPP1R3A PPP2R5E PREPL PTGIS RBBP7 SCAI SGCA SGCB SMU1 SPHKAP TBC1D10B TIMM50 TKFC TMEM119 TMEM176B TRMT5 TST UGP2 UQCC4 VMA21 VPS26B

Column: JBT-40-e71187-s001.pdf-227-DECR2
Genes (50): AARS2 ABCF1 BOLA3 C3orf38 CAVIN4 COA6 COLEC12 COQ5 COX20 CYBRD1 DCAF6 DNAJC21 EOGT EXOSC6 FHL1 HERC4 HLA-A HP1BP3 HSD17B12 HSPA12B KLHL22 LACTB2 MIA3 MRPS18A MTUS2 NUP188 ODR4 PCID2 PDCD4 PERM1 PHYHD1 PITRM1 PKIG PLAC9 PPM1L PSMF1 RABGAP1L RABL3 RALY RRP12 SLC27A3 SNAPC4 TBCEL TMEM128 TNNI3K TP53I3 TSLIG3B WDR44 WDR45B ZNF326

Column: JBT-40-e71187-s001.pdf-228-DNLZ
Genes (51): APH1A ARHGEF10L ATAD3B BROX CHCHD2 DCAF8 DDI2 DENND4C ECPAS ERO1B FKBP15 FNBP1L FOCAD GLIPR2 GOLPH3L GPAM GSN H3-7 HECTD3 HNRNPK IBA57 KIAA1217 LRCH2 LYPLAL1 MLIP MPP7 MRPS2 MYOM3 NAA35 NT5DC1 NTPCR PLCXD3 PSMD4 QNG1 RARS2 RASIP1 RBM20 RNF123 RRAGB SDHAF4 SH3BGRL3 SPRYD7 STRIP1 TM9SF3 TPM2 TPRG1L TRIQK UBR4 UQCC2 WNT2B XPNPEP1

Column: JBT-40-e71187-s001.pdf-229-EGFLAM
Genes (52): ABLIM2 ACAD10 AGTRAP ARHGAP17 CAVIN1 CNST CSPG4 DESI1 ELP2 ETFRF1 FAM111B FBXO38 GLT8D1 GRAMD4 HIBCH HSPB7 INTS3 KANK2 KANK3 LARP1 LMOD2 LPAR1 MAP1S MAPDA MISO1 MRPL14 OGFOD2 PPP2R2D PRPF8 PTRHD1 REEP3 RETSAT RPL7L1 SARM1 SFXN4 SKIC3 SLC25A24 SLC27A1 SLC27A4 SLC30A9 SLFN11 SPAG17 STEAP3 STEAP4 TBC1D9B TMEM65 TNS2 TNS3 TTC19 ULK3 UQCC6 VWA1

Column: JBT-40-e71187-s001.pdf-230-KDELC1
Genes (52): ACAD11 ARMCX2 B3GLCT BZW1 C10orf71 CCDC141 CCDC9B CD109 CD300LG CHMP1B COX15 CYFIP1 DHRS11 EIF3M FASTKD5 GASK1B GIGYF2 GPRIN3 HACD2 HSDL2 IGSF10 IKBIP INSYN2A KDM3B KYAT3 LCLAT1 LPCAT2 MIGA2 MXRA7 NDUFAF7 OLFM4 OLFML1 PACS1 PAQR9 PGAP1 PI16 PLXDC2 PPP1R21 SH3BP5L SND1 SYNE3 TAOK1 THSD4 TPM1 TRMT10C UBE2R2 UBR3 UNC13D VPS13C WDR82 XIRP1 ZNF730

Column: JBT-40-e71187-s001.pdf-231-RRM2B
Genes (52): ACOT1 ADCK1 BPHL CAND1 CARM1 CCDC43 CCDC91 CMC1 CYP2U1 DGLUCY DPP9 FERMT3 FILIP1 GLRX5 GOLGA7 HDGFL2 HOOK3 HUWE1 IRF2BP2 ISCA2 KTN1 LDHD LIMS2 LUZP1 MAMDC2 MAVS METTL16 MICAL3 MRPL21 MRPL55 MTDH MYH14 MYPN NEGR1 NLRX1 NRAP NUP54 PHLDB1 PODN POGLUT3 POGZ PPFIBP1 RALGAPB SETD3 SRL SYVN1 SZRD1 THOC6 TMED4 TMEM179B TSPYL5 VPS36

Column: JBT-40-e71187-s001.pdf-232-NIT1
Genes (52): ABCA6 ADHFE1 ADSS1 AEBP1 ALDH16A1 AMOTL1 ANKMY2 CACNA2D3 CADM3 CAMK1D CCAR1 CCAR2 CCDC50 CD302 CLYBL CYP4X1 ECHDC2 EXOC8 FAM114A1 FAM177A1 FAM185A GCC2 HID1 HOMER1 HSCB IRF2BP1 ITPRIP LMTK2 LRRC8A MCAT MFN1 MRPL41 MUSTN1 MYO18B NDUFA11 NDUFAF2 NOSTRIN NUDCD3 PARP9 PHYKPL PLD3 PM20D2 RHOT1 RPTOR SPART SUPV3L1 THNSL1 TMEM192 TRAPPC5 UEVLD UNC45B VPS52

Column: JBT-40-e71187-s001.pdf-233-LRRC47
Genes (52): ABHD12 ABTB2 ASCC3 ATAD1 CA13 CBR4 CCNY CHCHD4 CHDH CISD2 CMYA5 COLGALT1 EMC1 FAM241A FITM2 GALNT16 GIMAP8 GPD1L GUF1 H2BC26 HMCN2 LEMD2 LRRC17 LRRC25 MAPK1IP1L MINDY1 MINDY2 MRPL50 NHLRC2 NPEPL1 PAF1 PDPR PIP4P2 PNKD POGLUT1 POPDC1 PRPF38A PTGR3 PYROXD2 RDH13 RNF214 SCCPDH SERBP1 SFRP1 SLC25A29 SLC35F6 SMG8 SMIM20 SMYD1 SYNPO TXLNB TXNDC5

Column: JBT-40-e71187-s001.pdf-234-MCU
Genes (52): ABHD11 AFAP1L1 BICD2 C18orf32 CMAS COQ8A DNAJB14 DTD1 DYNLRB1 FAM174A FBXO22 FLAD1 GADD45GIP1 GEMIN5 GNPDA2 GOLGA5 LPCAT1 LRRC8C MRPL30 NEDD1 NEK7 NPLOC4 NT5C NUBPL NUP133 NUP210 NUP35 NUP43 PDCD6IP PLEKHO2 PNPT1 PPIL4 PPP1R13L PPP1R14C PPTC7 PTPMT1 RAB2B RB1CC1 SLC25A40 STT3B STXBP6 SVIP TBC1D15 TMEM163 TMEM167A TMEM263 TOR1AIP2 TSTD1 UBA3 WDR48 ZC3H15 ZSCAN18

Column: JBT-40-e71187-s001.pdf-235-SMIM4
Genes (51): ACOT11 AHCTF1 AKAP1 ANP32B ARPC1A ATL1 CPT1B DDI2 DNAJA4 DNAJC9 DOCK2 ELMO1 FAM3C FRZB GCN1 GOLGA1 H1-10 HSD17B8 HSPH1 IRGQ ITLN1 LARP4B LZIC MRPS31 MYO18A NANOS1 NUP205 OSTF1 PALLD PCNP POF1B PPP1R1C PSPC1 PXDN RAD50 RIN2 RTF1 RTN4IP1 RYR2 SGCD SORL1 SPRYD4 STAG1 SYMPK SYN2 SYNE2 TFB1M THAP4 TMEM234 UBXN4 UFD1

Column: JBT-40-e71187-s001.pdf-236-GLG1
Genes (51): AIDA AKT1S1 ATP2A3 ATP6V0A1 CAVIN3 CCDC124 CCDC127 CCDC47 COA7 COPS5 CUL5 DCPS EFHD2 ERGIC1 ESAM EXOC4 FAF2 FASTKD4 FERMT2 GALM GCDH GFM2 GTPBP3 ISOC1 KIAA1143 LPP LRRC59 MAGOHB MAL2 MCUR1 MRPL24 MUL1 NTAN1 PBXIP1 PHKB PPP1R14B PRG4 RBPMS RPL3L SH3KBP1 SLC25A46 SYAP1 TAMM41 TCEAL3 TMEM143 TNPO1 TOMM40L TOMM6 UPF1 USP9X VTI1A

Column: JBT-40-e71187-s001.pdf-237-FOXRED1
Genes (52): AHCYL2 APIP ATP5MK CCDC51 CDK5RAP3 CMBL COG3 CPNE2 CRELD1 DDRGK1 DHTKD1 DNAJA3 DNAJC19 DYNLL2 ECHDC3 ERLEC1 ERO1A FAHD2A FAM241B FMC1 FUBP3 GMPPA KCTD12 LRCH3 LRRC39 MMAB MRPL38 MRRF NUDT16 OPTN PAWR PDLIM5 PDXP PGAM5 PGM2 PTCD3 RBM17 RBM41 RCC1L RMDN1 S100A16 SDSL SEH1L SMIM12 SNF8 SNRNP40 SUCLG2 TUBGCP3 VPS39 VPS50 YIPF6 YME1L1

Column: JBT-40-e71187-s001.pdf-238-VCPIP1
Genes (52): ACOX2 ADAD1 ADO ALPK3 ARHGEF17 ARL5A CAMKK2 CARD19 CDC5L CNDP2 COX4I2 DHRS1 DNAAF10 DOCK7 EXOC2 FYTTD1 GFM1 GPX7 INPP4A IPO9 MBOAT7 MCCC1 MCEE MMS19 MTMR9 NIBAN2 PARK7 PFDN5 PGLYRP2 PIGS PPP1R9B PSMB7 PURB RBM14 RBP7 RNF170 RUFY1 SDF2 SEC62 SIN3A SLC35E1 SNX18 SNX27 TEFM TMX3 TP53RK TRIM47 TRNT1 USP47 VPS13A VPS35 ZFR

Column: JBT-40-e71187-s001.pdf-239-SORT1
Genes (52): ALKBH7 ARPC5L CCT7 CHP1 CNPY3 COPS4 CORO1B CPPED1 DIDO1 ECSIT EIF3C ERP44 ESYT1 FYCO1 H2BC13 HDHD3 HSD17B10 INPP5K JPH2 LXN MCMBP MGST2 MIEN1 MIPEP MYOC NAPG NIPSNAP1 NIPSNAP3B NUDT16L1 NUP88 OMD PELO PHB2 PKP2 PKP4 PRXL2A PYM1 S100A13 SDHC SELENOS SH3GL1 TACO1 TBX5 TIMM29 TM9SF2 TMEM47 TRIM56 TTC1 UBAC1 VAT1 WDR77 ZBTB18

Column: JBT-40-e71187-s001.pdf-240-FAM103A1
Genes (52): ACAT2 ADI1 ASPN BDH2 BTBD1 CHID1 CHMP4A DDX23 DHRS4 DPCD DUSP23 EFHD1 EIF2A EMC6 EMILIN2 FUCA2 FUNDC2 GNL3 HDHD5 HGH1 HINT2 ISCA1 JAM3 LMF2 MECR MRI1 MRPL1 MRPL32 MRPL9 NDC1 NDUFAF3 NT5C1A NTMT1 OSBPL1A PAXX PBDC1 PI4K2A PLVAP RBM4 RPAP1 SF3B5 SORBS1 TARS2 THTPA TIMM21 TMED9 TMEM109 TMEM43 TMEM70 TPPP3 TUBB6 URM1

Column: JBT-40-e71187-s001.pdf-241-HELZ2
Genes (51): BCO2 C11orf68 CCDC8 CCDC90B CNOT12 COA1 CPVL DPH5 DPY30 EHD4 ISCU MRPL18 MRPL37 MRPL46 MRPS26 NAT10 NIBAN1 NIF3L1 NLN NT5C3A NUCKS1 PCDH11X PDCL3 PITHD1 PNN PPA2 PPP1R12C RAB1B RAB3GAP2 RBSN SLC25A51 SLIRP SLK TANC1 TINAGL1 TMEM126A TMEM245 TMX4 TRIM54 TRIM55 TRIM9 TRIOBP UBL5 UPF3B VPS16 WDR11 WDR13 WDR33 WWP1 XPO4 XRN2

Column: JBT-40-e71187-s001.pdf-242-GHITM
Genes (52): AAMDC ACAD9 ACBD3 AGO3 ALG2 ANTXR1 BOLA2 C1orf198 CARS2 CHMP4B CNOT10 CUEDC2 DCTPP1 DNAJC5 EHD1 FN3K GNB4 GOLPH3 GORASP2 GRPEL1 KLHL31 LRRC40 METTL17 MMRN2 MRPL44 NMNAT1 NT5DC2 OPA3 PDZD7 PEAK1 PIGU PLEKHA5 PPCS PPDPF PTGES2 PTPN23 RABEP2 RANBP3 RBKS RETREG1 RPAP3 SFXN1 SIAE SLC32A1 SMOC1 SMOC2 SUDS3 SYNC SYNPO2L TMX1 TUBB1 UBE2Z

Column: JBT-40-e71187-s001.pdf-243-SCPEP1
Genes (52): ACOT13 ACP6 ANKH APMAP AS3MT ATP13A1 CACYBP CD93 CPNE5 EML4 ENY2 EXOSC3 EXOSC4 FERRY3 GLOD4 GOPC GPN1 HHATL HINT3 ISYNA1 LZTFL1 MCCC2 MKKS MRPL47 MRPS30 MYOZ1 MYOZ2 NCOA5 NIT2 OSGEP PALMD PARVB PFDN4 PLGRKT POPDC2 PREB RAB18 RDH14 RIC8A RRAGC RTN4 SDF2L1 SLC25A19 SLC38A10 SPON1 SRA1 TIGAR TIMMDC1 TMEM165 VAT1L XAB2 XPNPEP3

Column: JBT-40-e71187-s001.pdf-244-KIF13B
Genes (52): ABCB10 ABCB8 ABCF3 ABHD10 ACSS1 ACSS2 AGPAT3 ARHGAP35 ARL8B ARMC1 ATAD3A ATG3 CMC2 CTPS2 CYRIB DDX21 DNAJC11 DUSP22 ECHDC1 EIF2B3 EMILIN3 EXOC1 FAM114A2 FARSB HOMER2 IARS2 KLC4 LANCL2 LYRM2 MAN2C1 MXRA5 NANS PANK4 PARVA PDLIM7 PDS5B PHPT1 PICK1 RAB6B RBM12 SAR1A SDR39U1 SERINC1 SHFL SMYD2 SPATS2L STARD7 TBC1D13 TBC1D23 TMLHE TOMM22 UBQLN4

Column: JBT-40-e71187-s001.pdf-245-TMEM38B
Genes (51): ADPRS AHSP ANO10 ARGLU1 BABAM1 BCLAF1 CDKN2AIP CISD1 COA4 COMMD9 COQ3 CZIB DNAJB12 EHD2 EHD3 EMC3 ERAP1 FAM120A FASTKD2 GAR1 GDAP2 GDE1 GID8 HIF1AN LYAR MAP3K20 MAT2B MIOS MOCS1 MRPL15 MRPL39 MTPAP MYOF NCKIPSD NDE1 NDUFAF4 NDUFB11 OXSM RBM22 SLTM STAB1 TECR TERF2IP TEX10 THUMPD1 THYN1 TMEM160 TMOD2 TMOD3 UCKL1 UGGT1

Column: JBT-40-e71187-s001.pdf-246-NDUFA13
Genes (51): AASS ABCD2 ABCF2 ADD3 ANKFY1 ARMCX1 ARMCX3 ATXN10 CALCOCO1 CHORDC1 COPG2 COPS7A DIP2B DNAJB11 DNAJB4 DNAJB9 DPM3 EPS15L1 FBXO40 GNG12 GRHPR GULP1 JCAD LAMTOR3 MACROH2A2 MBD2 MRC2 NCDN NIPSNAP3A NPTN NTM PDP1 PRKAG2 PTGFRN RAI14 RPS6KB2 RRBP1 SEC63 SEL1L SRP68 STK39 SUN2 SUSD2 SWAP70 TES UBA2 UQCR10 VAPA VPS18 VTI1B WARS2

Column: JBT-40-e71187-s001.pdf-247-UBQLN2
Genes (52): ACAD8 ACSL5 AGO2 AK3 AMFR ANAPC7 ANGPTL2 APPL1 ATP5IF1 CDV3 CNOT11 CORO1C CTNNA3 CYB5R1 DAPK2 DBNL DCTN4 DPP7 ENPP5 EPDR1 EVL HEG1 HOOK1 HSPB8 ITGB1BP2 LCMT1 LNPEP MCTS1 MRTFB MSRA MTUS1 MYH13 MYH2 NDUFA12 NFU1 OGDHL PALD1 PCSK1N PCYOX1 PFDN2 PLXNA1 PRPF19 PYCARD RAB21 RAB23 SH3BGRL2 SLC25A13 SMPX TBX20 TMCO1 USP25 VPS51

Column: JBT-40-e71187-s001.pdf-248-SYNPO2
Genes (52): ACOT9 AP3M1 APOBEC2 ATP8A1 BCS1L C19orf53 CFL2 COA3 COG5 COG6 COQ6 DRG1 FAF1 FARSA FNDC3A GSTK1 LAMTOR2 LEMD3 MAGED2 MRPS33 MTMR6 NCKAP1 NDRG2 NENF NOP58 NSFL1C NUDC PA2G4 PALM2AKAP2 PLA2G4C PLAA POLDIP2 PPP6R1 PSMD13 RTRAF RUVBL1 RUVBL2 SAMD4A SLC12A4 SLC27A6 SMC3 SRRM2 STK38L STUB1 SUGT1 TNRC6B UBQLN1 USP24 VDAC3 VPS4A VSIG4 WBP11

Column: JBT-40-e71187-s001.pdf-249-MEMO1
Genes (52): AFG3L2 ATP6V1D CAB39 CD2AP CDC42BPB CHMP3 COPG1 DAAM1 DHRS7 F11R FBXO7 FHOD1 FIS1 HCN4 HDGFL3 HEBP2 LRRFIP2 LSM2 MAGED1 MAP4K5 MRPL11 MRPS16 MRPS18B MRPS23 MSRB2 MYH4 NDUFAF1 PPME1 RABGAP1 RAP2C RBM8A RNF11 RTCB SAMHD1 SAMM50 SNX5 SNX8 SPIN1 SRPRB STRAP SUPT16H TIMM13 TIMM9 TLN1 TLN2 TMED5 TMX2 TRAPPC1 UCHL5 USP15 WIPI2 YTHDF2

Column: JBT-40-e71187-s001.pdf-250-AUP1
Genes (20): CFAP20 CLIC4 DYNC1LI1 EMILIN1 ENPP4 EPN1 FKBP7 GJA3 HSPE1-MOB4 MAD1L1 MTCH2 NFS1 PSMC3 SAR1B SEC23IP SESN1 SORBS1 SQOR SYNPO2L WASF2
